Paper: PMC6070499
Gene lists read by software from the paper's tables and supplementary files (Rummagene). Names were converted to human gene symbols, whatever the organism studied; row order is not kept.

Column: 41598_2018_30047_MOESM1_ESM.xlsx-Table_S1-Unnamed_1
Caption: scRNAseq pipeline to be specifically sensitive to detect outliers. We sequenced a total of 7,**1**  Supplementary tables
Genes (169): A1CF, AADAC, ABCF3, ACSM2A, ACTL6A, ADH4, ADH6, AFM, AGMO, AGXT, AHSG, AK1, AKR1C3, AKT2, ALB, ALDOB, AMBP, AMZ2, ANG, ANGPTL3, ANXA10, APOA1, APOA2, APOC1, APOC3, APOE, APOH, ARG1, ATP6V0E2, AUNIP, BBS7, BIRC5, BOLA3, C1S, C1orf50, C4BPA, C5orf34, C8G, CAMK2N1, CCNA2, CCNB1, CCNB2, CDC20, CDCA3, CDH2, CDO1, CFHR1, CFHR2, CIDEC, CLDN7, CP, CRB3, CTH, CXCL10, CYB5A, CYP2E1, EPB41L3, EXOC3L4, EXOSC8, F13B, F2, F9, FABP1, FAM3B, FGB, FGG, FGL1, FOXM1, GAMT, GBP1, GBP7, GC, GHR, GJB1, GNPTG, GSTA1, GSTM4, HAMP, HIBADH, HJV, HP, HPD, HPR, HSBP1L1, HSPA14, HSPE1, IFI27, IGF2, IGFBP4, ITIH1, KDSR, KIAA1671, KNG1, KPNA2, KRT18, LACTB2, LBP, LYSET, MAOB, MASP2, MED21, MRPS18A, NOL12, NR1H4, NUPR1, ORM1, ORM2, PECR, PKIG, PLA2G2A, PLEK2, PLPPR1, PON1, POP7, PPIC, PRADC1, PRAP1, PTGR1, QDPR, RAB25, RARRES2, RBP1, RBP4, RGL3, RHOD, RIDA, RRP15, RTP3, SAA4, SDC1, SELENBP1, SELENOP, SERINC2, SERPINA7, SERPINC1, SLC12A1, SLC2A2, SLC6A12, SMARCA4, SNORC, SOCS2, SPINK1, SRM, STAP2, SULT1C2, SULT2A1, SUV39H2, TAF9B, TBC1D22B, TCEA3, TCP10L, TDO2, TFPI, TM4SF4, TM4SF5, TMEM176A, TMEM70, TMEM9, TMEM97, TOP2A, TPPP2, TTPA, TTR, TYMS, UBN2, VSIG10, VTN, ZC3H8, ZNF85

Column: 41598_2018_30047_MOESM1_ESM.xlsx-Table_S3-Unnamed_2
Caption: scRNAseq pipeline to be specifically sensitive to detect outliers. We sequenced a total of 7,**1**  Supplementary tables
Genes (195): AHSP, AIF1, ALAS2, ALOX5AP, ANKRD28, ANP32B, APP, BANK1, BCL11A, BNIP3L, BPGM, BTF3, BTG1, C12orf75, CA1, CCDC50, CCL4, CCL5, CD14, CD2, CD247, CD37, CD3D, CD3E, CD3G, CD52, CD7, CD74, CD79A, CD79B, CD8A, CD8B, CDC42, CDK6, CFD, CLIC3, CMC1, CST3, CST7, CSTA, CTSD, CTSS, CTSW, CYB561A3, CYTL1, DAZAP2, DCAF12, DUSP1, EBPL, EEF1B2, EEF2, EGFL7, EGR1, EIF1, EIF3E, EIF4A1, ELOB, EVL, FBXO7, FCGR3A, FCN1, FGFBP2, FGL2, FOLR3, FOS, GAPDH, GMPR, GNLY, GYPC, GZMA, GZMB, GZMH, GZMM, HBA1, HBA2, HBB, HBD, HBM, HEMGN, HERPUD1, HLA-DMA, HLA-DPA1, HLA-DPB1, HLA-DQA1, HLA-DQB1, HLA-DRA, HLA-DRB1, HLA-DRB5, HMGA1, HNRNPA1, HOPX, HSP90AB1, ID2, IER2, IFI27, IFITM1, IL2RG, IL32, IL3RA, IMPDH2, IRF7, IRF8, ITM2B, ITM2C, JCHAIN, KLRB1, KLRD1, KLRF1, KLRG1, LCK, LDHB, LGALS1, LILRA4, LRRC26, LSP1, LST1, LTB, LYAR, LYZ, MCL1, MIMS2, MKRN1, MNDA, MS4A1, MS4A6A, MT-ATP6, MT-CO2, MT-CYB, MYL12A, MYOM2, MZB1, NAMPT, NFKBIZ, NKG7, NPM1, OAZ1, OFD1, OST4, PABPC1, PLAAT4, PLBD1, PLD4, PPP1R14B, PRF1, PRSS57, PTPRCAP, PTPRS, RNASE6, RPL10A, RPL14, RPL18, RPL3, RPL5, RPLP0, RPS21, RPS25, RPS5, RPS7, RPSA, S100A11, S100A12, S100A4, S100A6, S100A8, S100A9, SCT, SEC61B, SELENBP1, SELENOS, SERPINA1, SERPINF1, SLC25A37, SLC25A39, SMPD3, SNCA, SOX4, SPIB, SPINK2, SPON2, STMN1, SUB1, SUMO2, TCF4, TCL1A, TENT5C, TPM2, TRIR, TSPAN13, TSPO, TXN, TYMP, TYROBP, UBB, UGCG, VCAN
